Paper: PMC6149787
Source: Rummagene, which extracts columns of genes from supplementary tables. Genes are given as human symbols even where the study used another organism, and not in the table's order.

Column: molecules-22-02146.nxml--Compd
Caption: The results of the assays are summarized in **Table 1**  Antibacterial activities of the title compounds in vitro (MIC, μg/mL)G1G2G3G4G5G6G7G8AziEry
Genes (6): PRB3 CLIC1 MSH5 C6orf47 BAG6 GPANK1
